Source: Rummagene, which extracts columns of genes from supplementary tables. Genes are given as human symbols even where the study used another organism, and not in the table's order.

Genes (1042): ARPC4, NHERF2, ITFG1, EEF1D, TMEM59L, RTN1, AP2S1, SPDL1, LRRC4B, NUAK1, PI15, UBE2C, RCN1, LRRN2, BLTP1, PSMB1, SET, SNRPB, PLAU, RGCC, COLGALT2, CLIC4, PLP2, PIR, IGFBP5, PPP2CB, RBM3, HLA-DPB1, UBA1, BMP1, HSPG2, SRGAP3, PDLIM7, SLC25A6, MDM4, EIF2S2, B4GALNT4, STRAP, FAM43A, BEX4, PBX3, TRMT112, SNRPG, GPM6B, TMSB10, CREB3, C1QL1, COL8A1, OAZ1, SINHCAF, MRPL52, EIF4EBP1, DNM1, EMC10, RBM8A, FHL3, PDE4B, DIPK2A, MYL9, DPYSL2, DPYSL5, MYL12A, TLN1, PLPPR5, DAG1, CCDC102B, RHOC, MAP1B, ADCY2, EIF3D, NDUFS6, ID1, IFITM1, NAGLU, HMGB3, TLE5, IL32, ANXA1, GYG2, TSPAN11, STAG2, IGFBP2, LOX, RPS9, PROM1, RFX3, CCT6A, PJA2, EPHA2, FRZB, GCHFR, BTF3, ANKS1B, CHID1, SRGAP1, CCL2, IRS2, RPL23, PSMD2, EFHC1, SRP9, MSRB3, BCHE, GAS2L3, TYMS, MCTS1, PPIA, SLC38A1, ZFP36L2, PSMA7, LY6H, CP, PKM, SLC25A5, EIF5A, CACNA1C, APP, FYN, TIMP2, COL1A1, CFI, PFN1, BEX1, EEF1B2, PFN2, GTF2F2, FIGN, TMBIM4, AP1S2, NEXN, PLXND1, TMEM132A, PCMTD1, SDC3, MFAP2, CNR1, SERPINE1, RPL29, IER5L, MEGF8, GAPDH, RPL10A, GSN, GALNT17, EPHA4, ATP6AP2, MEST, LAMB1, MAGI2, SDC1, HLA-E, FHL1, RPL39, ZNF106, MLLT1, RPL21, NPTX2, KIF21A, ANKRD1, CAPZB, STMN1, RPS27L, NEFL, KIF1A, CD47, TUBA4A, PSMA4, POMP, SLC44A1, H2AZ1, LOXL2, SLC3A2, NKAIN3, CCND1, SPAG16, EEF2, CLDN10, NRBP2, PHLDA1, ACTG2, HMGA1, IDH1, DLG1, DOK5, HEXA, PPP1CA, TCF7L2, GADD45GIP1, SOX1, KLHL4, SNRPE, PSAP, FNDC4, REXO2, TPM3, LBH, RPS15, PSMB2, NEO1, INTU, ZNRF3, DDX17, TPT1, RANBP1, IKBIP, TTYH1, CCDC88A, PLCB1, SMOC1, MT-CO2, EFEMP2, DGCR2, RPLP2, PEG10, SORBS1, SLIT2, RPS23, ARHGAP21, UBA52, DOCK7, ITGA7, XPR1, GFRA2, TMED10, SPATA6, HEG1, ATRX, HLA-DMA, TSPAN9, TLE1, MLC1, RAB9A, PDIA5, TMBIM6, SPARCL1, FMN2, GPM6A, PALMD, GAS6, SSPN, PRDX1, AURKAIP1, EZR, RPS3A, RAN, RPL28, COX5A, KCTD12, PGAM1, HINT1, PCDH8, RPS14, DTNA, PHKB, TNC, B3GAT1, PSMA5, CPE, ADD3, COL27A1, PLEKHA5, PLEKHO1, NOP10, S100A13, LIPA, LUC7L3, PODXL, HLA-B, CSF1, LGALS3BP, TNRC6B, DST, COL18A1, NPM1, NAT14, NCALD, PDPN, SNRPF, PRSS23, PLAAT4, NPAS3, S1PR3, IDH2, GET1, RNASET2, AKAP13, NAV2, PRICKLE1, RDX, CPEB2, ARPC1B, ID3, ZBTB20, NXN, LIMD2, PFDN2, ECM2, PCDH9, IL13RA2, WSCD1, PLAUR, UBE2S, ARSJ, SERPINH1, RPS2, ITGB1, COL4A2, ARF1, S100A11, PTMS, RPS4Y1, TP53I3, RBX1, STK33, GSTO1, LAMP1, PHLDA2, DNAAF4, IGFBP7, ADAM9, DEK, LARP6, RPL23A, CNN2, SSR3, TGFBI, APC, LRRC59, CTNND2, ADRM1, PSMB5, WDR1, MMP15, AGAP1, CENPV, SCG2, RPL36AL, STAT3, TFPI, HMGB2, COL4A5, CANX, EGR1, COL6A1, MICAL3, RPL35A, DENND2B, ACTR3, CDH6, HMGB1, EMILIN1, TMEM200C, MARCKS, ARPC2, FGFBP3, PRSS35, ZIC1, RNF13, PTK7, AHNAK, JPT1, TAGLN, HLA-DPA1, CHCHD2, TENM2, BASP1, LOXL1, HES1, PRMT2, TMEM47, DCBLD2, ST8SIA1, MT-ND5, PTGFRN, TSPAN2, PRELID1, SOX6, CYCS, LHFPL6, BAIAP3, CIMAP3, LRIG1, ACTG1, NT5E, TWIST1, MLF1, SLC22A17, SLC25A3, SYNM, NDFIP1, HNRNPAB, PLCE1, TCEAL4, FAM171B, ARF4, SRI, RGS5, RPL19, SOCS3, HSP90AB1, EIF1, SOX4, IL11, ATOX1, IER3, KAZN, AUTS2, FOXJ1, PRDX4, PSMC5, GADD45A, PLK2, PIK3R1, RTN3, KIF5C, KLF6, COX6A1, PCDH7, PCGF5, PTPRZ1, HERPUD1, RBM6, SERPING1, PMAIP1, ELMOD1, CTSC, IFIT1, ATP5MC2, PLEKHA4, SERF2, FAM89A, COL5A1, PSME2, IGFBP3, RGS6, CHD1, CAV1, CTXND1, ENPP2, NFIA, PLTP, PDAP1, SVIL, IFIT2, MYL12B, PAM, EIF3J, RPL24, SNRPD2, NACA, LRRC4C, PSMD8, HLA-DRB5, IRS1, TPM4, PAWR, ANGPTL2, UAP1, SNCAIP, ZEB1, RPS6, SERPINE2, CCNB1, SNRPD1, HLA-DRB1, LMCD1, EIF3I, PTN, A2M, NCKAP5, C1QBP, ARNT2, RAB34, SYT11, OSTC, B4GALT1, HSP90B1, SPTBN1, N4BP2, OGFRL1, PEA15, MAPK10, CDC42EP1, LMNA, LAYN, SLC4A4, EIF4E2, IFT57, XBP1, CSRP2, UQCRH, DCHS1, LIF, SOX2, NTM, SLC5A3, PCDH10, F3, FBN2, P4HA2, GRIA1, RPS27A, NOVA1, NBEA, SLN, TPI1, NR2F1, HLA-DRA, SLC35F1, TIMM17A, ABAT, RGMA, RFX4, S100B, ISOC2, ITGA4, COMT, IQCK, COL13A1, GPAA1, CAMK2N1, CDC42EP3, SOX21, METRN, TOMM40, SCD, H4C3, ATP1B2, SPRY2, FDPS, CDC20, BIN1, ASAH1, C1orf226, GLIPR1, C1R, CLSTN1, ABRACL, CFAP126, FXYD6, FBLN5, RPL3, UQCRC1, PGRMC2, PAPPA, THBS1, HCFC1R1, DCLK2, RPL38, S100A10, ACTB, YARS1, SCPEP1, HAP1, RPL13, ASGR1, RPSA, ZIC2, RPL4, FBN1, CD44, DACH1, GRIN2B, DCLK1, PREX2, CXXC5, GFAP, FGFR1, TUBB2A, PMEPA1, SETBP1, H1-0, FEZ1, TPM2, ILK, EIF1AY, HMGN3, MTSS1, RPLP0, RPL18A, GDF10, MRPL14, MEGF9, ASNS, LARGE1, ARHGAP5, WLS, B2M, MTHFD2, SLCO3A1, GFRA1, PLS3, RPS13, ITM2B, TMTC2, RSRP1, CCND2, MCC, RETREG1, FNBP1, IGF1R, SLC35F6, MAP2, SSBP1, MYL6, CCT5, COL1A2, FN1, PRMT1, GRIN2A, TAGLN2, PHLDA3, AP2M1, ATF4, PSRC1, LGALS1, SNRPD3, ADAM19, NOS1AP, IRX3, CALD1, NRP1, TUBB6, ECI2, PTPRJ, HEATR5A, EEF1A2, NTRK2, RPL7A, EPCIP, TNFRSF11B, NR2F2, SLC2A1, GRIA4, CSRNP3, TAX1BP1, MT-ND3, RPL8, PDE1A, LAMB2, CKS2, ANXA4, CLDN5, SLC1A3, SMURF2, EN2, MT-ATP6, IDS, SEMA6D, KCND3, KPNA2, ACTN4, MTCL1, SLC7A5, PLPP3, BAALC, SRSF3, ANXA3, PNISR, TUBA1A, SYT1, ZMYND10, MID1, TNFRSF12A, NTRK3, VDAC1, ELN, FST, EBP, LMBRD1, MT-CO3, MT-CYB, PPP1R14B, TPM1, SEMA6A, RPL11, PXDN, PACSIN3, ARPC5, PPA1, ATP5MK, RPS19, LTBP3, SLC1A4, TIMM13, RRAS, SNU13, CCT3, ARHGAP29, VIM, FILIP1L, NUPR1, APC2, PA2G4, CETN2, CALCRL, LRP2, SMOC2, TSPO, GLIPR2, PLAAT3, MAGOH, PCDHB2, HTRA1, PTPRA, PLD3, RPS3, ANKRD12, SPTAN1, GXYLT2, COL26A1, RAC1, TMEM9B, SPOCK2, RHOBTB3, ATP1A2, MCAM, MRPS7, LPL, RBP1, CSRP1, BZW2, GRN, CLU, CHST7, FZD3, LEPR, JUN, JAKMIP2, GSTP1, SLC27A1, ARPC3, PTX3, BAX, MAGEH1, FZD2, PGK1, SLC12A2, GRID2, XRCC5, LAMA2, CACNG4, SERINC1, NR2F6, LIFR, PSMC4, SPG7, USP11, CLIC1, FRRS1L, LDHB, SAT1, NTMT1, TUBB2B, WSB1, PDGFC, SRP14, NF2, RPS16, DUSP6, RPL7, TPP1, CPD, RGMB, LRP1, CTNNA1, SEC61G, DYNC2H1, DOCK5, RGS3, MAP1A, GLG1, SARAF, MT-ND1, SNRPN, SORT1, CCT2, ID2, BMP7, ITPKB, DDR1, MT-ND4, DSTN, HOXB2, AXL, COL10A1, GDF6, SRD5A1, ADGRV1, ACTN1, TES, TTC3, HMGCS1, ANXA2, FHL2, TXNDC17, ADGRG1, FOS, EPB41L3, STIM2, LIMS1, PDHB, TCTN1, ABCA1, BIRC5, L1CAM, CERT1, SPAG9, ARPC5L, EEF1A1, ENO1, CD99, TMEM67, ITGA6, MCM7, RPL22L1, CAV2, C6orf118, CFL1, INHBA, FADS3, RPL22, GDPD2, GOLM1, PSMD7, TARS1, ID4, PSMB3, CTNNA2, CAP1, EDN1, P4HTM, MT-ND6, CFAP90, CCDC107, GADD45B, EDNRB, MAGT1, HACD1, DPF3, CELSR1, CAST, PDCD5, CAPNS1, SRSF7, EIF6, ATP2B1, SNTG1, NAP1L1, BBOX1, SERINC5, FSTL5, CNIH4, PALLD, ZNF704, PLPPR3, SFRP2, PMP22, NME1, PABPC4, IQGAP2, KIDINS220, NT5DC2, PROX1, SLC1A5, SYNE2, RND2, ITGB4, NFIX, RPS12, TUBA1C, RPS11, BEX3, SLIT1, TXN, RPS18, SLC1A2, ATP1B1, TCEAL8, SFRP1, MOK, SSR2, MAP3K13, RALGPS2, PTTG1, NTN1, SRM, APOE, PLEKHH2, RPL12, TCEAL3, TENT5A, JAM2, STK38L, ANK2, ERBB4, TTYH3, HES6, SEC61B, ERH, MT-ND2, RUNX1, COL3A1, COL4A1, LRRIQ1, APLP2, CD74, RPL32, CPNE8, POLR2L, IFITM3, ACTA2, MYH9, PFKP, ITGA3, PPP2R2B, CDV3, SFXN5, TSPAN3, LAMP2, HSPB1, UPP1, IER5, SELENOP, S100A16, CCT8, IFITM2, DDX21, AMIGO2, RPS24, EPN2, SESN3, PCDHGA10, VASP, NLGN4X, RIPOR2, C1S, IFI6, RTRAF, KIAA1549L, MAP1LC3B, SOX9, RPS27, ANP32B, APRT, SGCE, NRP2, PTMA, NUCLEOLIN, TGFB1I1, FABP7, DKC1, CLTA, FIBIN, GNG12, RPL6, SIPA1L1, VCAN, CST3, NHP2, RPL18, COL12A1, ITGB8, SLC20A1, EMP2, PBX1, TNIK, RPL5, B4GAT1, RPS5, MRPL51, ABTB3, GDI1, TK1, ERBIN, KIAA1958, RERG, MRTO4, PON2, ESPN, LSM4, LIMCH1, ITSN1, MMP17, KIF1B, RACK1, BTG1, CEBPD, FBLIM1, CD24, MSMO1, ILF2, UBE2I, TGFB1, PPP1CB, BOP1, NNMT, RPL35, EIF4A1, MPC1, MT-CO1, PHGDH, ACTC1, GPC4, CRB2, PRSS12, ARGLU1, NETO2, QKI, RUFY3, TWF2, LRRC17, GAP43, APCDD1, HS6ST1, GPC3, PSMB6, NMB, SEMA5B, VMP1, NOTCH1, VDAC2, DMD, IQSEC1, ALDH6A1, RPL15, GPRC5B, TCEAL7, SH3BGRL3, RPL27, CDH13, AFDN, CNN1, C5orf46, P4HB, CPAMD8, CAVIN1, SPRY1, SLITRK5, HIPK2, CRISPLD1, COL11A1
Column: mmc5.xlsx-HD_iAstro_DEGs-Gene
Caption: Psuedobulk genotype pathway enrichment using DEGs from all HD iAstros compared to control iAstros (**Data S1**)  Data S1. List of significant differentially expressed genes from HD iAstros compared to control iAstros, related to STAR Methods and results

Paper: PMC9800269
